Paper: PMC7817696
Source: Rummagene, which extracts columns of genes from supplementary tables. Genes are given as human symbols even where the study used another organism, and not in the table's order.

Column: fcvm-07-619612.nxml--Unnamed_0
Caption: (Figure 3) and in the context of HLI models reflecting the microenvironment of PAD (**Table 4**)  Hyperglycaemia-induced PTP modulationPTP1BSHP-1SHP-2VE-PTPPTENDUSP1
Genes (8): DUSP1, DUSP4, DUSP5, PTEN, PTPN1, PTPN2, PTPN6, PTPRB

Column: fcvm-07-619612.nxml--Phosphatase
Caption: (Figure 3) and in the context of HLI models reflecting the microenvironment of PAD (**Table 4**)  Hyperglycaemia-induced PTP modulationPTP1BSHP-1SHP-2VE-PTPPTENDUSP1
Genes (5): DUSP1, PTEN, PTPN1, PTPN6, PTPRB
